Source: Rummagene, which extracts columns of genes from supplementary tables. Genes are given as human symbols even where the study used another organism, and not in the table's order.

Genes (17): CCL5 CXCL10 CXCL9 EGF HGF IFNG IL10 IL13 IL15 IL17A IL2 IL4 IL5 IL6 IL7 TNF VEGFA
Column: msb200949-s4.doc-0-Cytokine
Caption: Supplementary Table S1

Paper: PMC2724979
